Paper: PMC6419098 (part 2 of 4)
Source: Rummagene, which extracts columns of genes from supplementary tables. Genes are given as human symbols even where the study used another organism, and not in the table's order.

Column: NIHMS1518957-supplement-3.xls-Reg_genes_RibOccupancy_4hours-Regulated_mRNAs_following_4hours_of_glucose_glutamine_cysteine_cystine_BCAA_deprivation_or_Torin1_treatment
Caption: enriched for genes involved in cytokine activity, inflammation, and angiogenesis (Figures 2B and 2C; **Table S2**)
Genes (290): CHAC1, BIRC3, ZMYM5, BIRC2, PHGDH, EGR1, H2AC25, DUSP5, DDX59, FYRD1, SLC7A11, KRT6A, RNF144B, PPP1R3B, HRH1, IFFO2, RUNX1, SERPINB8, TES, CCL20, FRA10AC1, SLC6A9, KLF4, PNRC1, WARS1, FERMT2, PIM1, GLS, RIOK3, NUCLEOLIN, NEDD4, IL20, FTH1, AZI2, ATF4, PSTPIP2, NR3C1, KRT6B, APOL6, HERPUD1, EPRS1, SLC46A3, LAMB3, SKIL, ATF3, CEP120, AKAP12, HSPA5, GBP1, RBMX, DAPP1, SLC1A4, ALDH1A3, PHLDB2, S100P, TNFAIP3, FOSL2, PPP1R15A, ARHGEF2, GDF15, DUSP1, TXNRD1, AJUBA, RIT1, AMIGO2, CCN2, OGT, XBP1, TP63, MBNL2, TNC, H1-2, TBX3, NFIL3, MTO1, H1-10, IER2, PYROXD1, H1-0, GRPEL2, NARS1, PRIMPOL, IL24, PSAT1, SMG9, CCNB1IP1, DCTN4, SLC7A5, GPX8, PTER, SLC7A1, NUPR1, HSPA13, H1-4, INHBA, TUBE1, TNFAIP6, ITPRIP, WBP4, CCL2, HMOX1, TARS1, RND3, SERTAD1, IVNS1ABP, ABL2, TAGLN, MMP3, STC2, WSB1, KLF5, CCDC71L, EPS8, OSBPL6, ADAMTS4, TPBG, BCL10, SNAI2, CRELD2, ETV6, SMOC1, CSRNP2, BTG1, IL1A, KLF6, RNF19A, SAMSN1, PRDM1, RAPH1, CD274, CHIC2, PLRG1, ZBTB38, FBXL5, SLC38A2, CXCL3, DDIT3, LIF, MRGPRX3, SFR1, PER1, MSN, PCK2, TSC22D3, PXK, CSRNP1, RELB, AFF1, HR, PPP1R15B, TGFB2, NCOA7, KDM4A, SLC30A1, UPP1, EIF1B, RRBP1, KIF18A, CCDC174, FAM107B, GADD45B, PTGS2, PLAU, DLL1, PUM3, RIMKLB, CHD2, CITED4, TAF1D, KDM7A, TJAP1, ICAM1, SERPINB2, GTPBP2, KHDC4, PHLDA1, CPNE8, CDC6, DYNC1H1, AHR, ZNF644, SNRNP48, CYP1B1, AZIN1, GADD45A, DNAJB9, CXCL8, IL1B, INTS6, CDKN1A, GOT1, TACC2, TRMT10A, SEL1L, MIDN, HBEGF, CARS1, TM4SF19, OFD1, BAIAP2L1, SAT1, SMOX, SACK1B, ETS1, CHMP4C, TNFAIP2, IL6, ERO1B, LETM2, TXNIP, CLDN1, CXCL2, IFRD1, TGIF1, CHI3L2, NFX1, PLK2, OSER1, NFKBIZ, PMAIP1, H2AC6, KRT16, PSPH, PTP4A1, KRT34, NFKB2, SLC3A2, ADGRG1, ESM1, DLX2, GTPBP10, PTHLH, NCAPG, GFPT1, PTX3, JDP2, NEDD4L, SIRT1, TUFT1, PDE4D, SESN2, LPIN1, CEBPG, RNF19B, GPT2, TINF2, PNRC2, LDHAL6A, FLNB, NFKB1, ARRDC3, CHRNA9, CBX4, MTHFD2, IL1RN, ANKRD1, SLC1A5, SDF2L1, ERRFI1, TRIB1, RHOF, VEGFA, TRIB3, CCN1, SOX7, EREG, NT5C2, EIF5, ALDH1L2, TGM1, PPARD, JUNB, RFC1, LMO4, DDIT4, FHL2, JAG1, CCNA1, AARS1, OTUD1, MAFF, TSC22D1, BNIP1, SLFN5, LURAP1L, EZR, NFE2L2, EPHA2, PRSS8, ASNS

Column: NIHMS1518957-supplement-3.xls-Reg_genes_RibOccupancy_4hours-Unnamed_3
Caption: enriched for genes involved in cytokine activity, inflammation, and angiogenesis (Figures 2B and 2C; **Table S2**)
Genes (1850): PINK1, SPINT2, POP7, RPS13, NDUFS5, AURKAIP1, CSNK1G2, RELT, TOMM22, AK4, CGREF1, JPT1, FADS1, TMEM38B, NRAS, TBCA, TMEM50A, TBL2, ARHGDIA, P4HB, OSBPL5, PTMS, EMP2, MRPL55, PTPRF, NOL11, PEDS1-UBE2V1, AP1S1, YTHDF1, B4GALT4, PTPRU, CDK5RAP2, TMEM147, TM9SF1, HMGCS1, TBL3, DOLK, UBE2C, MALT1, MAT2A, RTN3, CHERP, IGFBP3, SORBS3, PHPT1, MRPS6, MCM4, ERGIC3, RPL35A, UBE2Q1, NASP, SLC39A6, PIEZO1, SLC25A39, LAMTOR2, CHCHD3, PAICS, EFCAB14, EBPL, BACH1, CYB561A3, PLK1, MUL1, SERF2, GNAI2, CPOX, SEMA3F, MICOS13, TMEM238, TPD52, HSPB1, CKAP4, TMEM14C, BSG, TOR1AIP2, TAGLN2, GSR, DOHH, SH3GL1, SCAND1, POLR2K, SEC11A, EIF4EBP2, ADORA2B, URB2, NEK9, ZHX1, HM13, FAABTP, UQCRH, CD81, INTS13, NBL1, PLK2, UBL5, TTC1, ATP2A2, RPL31, LMNB1, BDKRB1, BRAT1, MED11, ITGB1BP1, SLC25A32, PTGES2, MRPL50, EIF1AX, TOMM20, TMED1, UBE2D2, RAC2, MOB1A, ADISSP, STBD1, ROCK2, SLC25A22, GMNN, ADIPOR1, TMEM168, ATP5F1D, C1GALT1C1, GTF3A, KIF1C, SFPQ, EIF4A3, SLC30A7, RBIS, SLC39A4, ERP44, ATP6V0E1, NDUFB4, ATP6AP1, ERVMER34-1, LRRC8A, ATP5PD, IGFBP6, RPL35, RPLP2, HSPE1-MOB4, RPL37, NET1, NHP2, SRPRB, AFG3L2, ARLN, ABRACL, M6PR, FXN, NPDC1, COX6A1, HMGN1, TAF13, MANF, ELOB, POMGNT1, PDIA4, AURKA, CALU, COA6, PPDPF, RPL7A, GALNT2, RXYLT1, TCP1, CITED2, CSDE1, AP1S3, SH3GLB1, EPHB4, EGLN3, BIN1, ETS2, PDIA5, TMEM245, RNF4, TMEM248, RHEB, TIMCC, ERGIC2, SERP1, NMT1, TGFBR2, RPL9, TMEM18, SPINDOC, DNAJC9, RPS21, SELENOT, RAB5C, DLGAP5, MCFD2, DHCR7, EGLN1, MTPN, ARMC6, HNRNPA1, H3-3B, ERH, NDUFA2, DCXR, MRPL52, RPS10-NUDT3, IER3IP1, BCAR1, SLC25A15, RAB5IF, HDGF, HACD2, ARPC1A, CANT1, SERPINE1, BCCIP, CD276, GMPS, HMGN2, SMG5, KHSRP, RPL21, SLBP, AGPAT3, EIF2B1, EFEMP1, GCSH, TPM2, KRT83, P3H4, RABGGTB, SF3B5, MFSD2A, HDGFL3, BTBD2, HMOX2, SLC18B1, GLRX, SELENOI, DEK, CNOT9, PRR11, LRP10, EXOC5, HEXIM1, LPCAT3, TAF12, AK1, KRT86, GALNT18, NOC2L, IL6ST, RPS24, TMT1A, CIAPIN1, PRPF38B, ADCY3, ERO1A, TMEM97, PLXNA1, NUCB1, NSL1, FSAF1, JUNB, P4HA2, UBE2G1, LSM12, BCR, CCDC107, ERGIC1, RPL41, UNC93B1, TIMM8B, CSNK2A2, MT1E, RGS16, PEA15, LRRC41, ARL6IP5, CHORDC1, DRAM2, TRUB2, SAP30, MCM3, NDUFB5, GNPDA1, HSP90AA1, HMGA1, PTGES3, SNF8, FERMT1, FXYD5, CHPT1, ORMDL2, FIS1, CADM3, PDIA3, SCARB1, AAMP, UBE2R2, BRI3BP, PPIC, MZT1, DUSP6, SEC61A1, FADD, RPS3A, UTP18, FNTA, RIN2, INTS5, SKP2, SIL1, FOXK2, RPL10A, NUDT1, PFDN5, MIX23, FSTL1, DPY19L1, ST6GALNAC4, SNX4, AMOTL2, ASPH, ZNF395, UHMK1, PDXK, RPL36A, NEDD8-MDP1, KDELR2, TCEAL4, TUBA1B, DCTPP1, IMP4, THOC7, ZDHHC20, CMC1, AKAP1, PRELID1, LPGAT1, CBX3, CCNG1, EVI2B, TXNDC5, H2AX, DNAJA1, HDDC2, LYPLA2, SLC43A3, PLOD1, UAP1, FURIN, RRP36, ADRM1, SECTM1, MMP14, COX5A, EIF4E2, AP1G1, DR1, CAVIN2, DNAJC7, RPL18A, RILPL1, TBC1D9B, PSAP, E2F4, KHDC4, LNPK, GEMIN5, SRSF2, NDUFA8, CYB561, CTSD, ELOC, COPZ1, UBA5, TIMM10, RNF187, TXN, SUMO2, SLC33A2, TSKU, MRPL11, COMMD4, GPSM2, MZT2B, TNFRSF10D, SS18, EIF3L, CSTB, HEXB, RPL34, MLF2, NT5C3A, GATAD2A, SMNDC1, NACC1, CCDC127, DNAJB1, CBFB, HTRA1, PIGN, GNB4, RPS25, GPC1, UBE2S, MRPL48, SACK1D, SLC35B1, WDR82, JAGN1, SQLE, NECTIN1, RPS3, ITPKC, ISOC2, HPRT1, SEC61B, EEF1B2, PPAT, PRCC, HNRNPD, SLCO4A1, XTBD1, RPL15, TNS4, PSMC6, PRPF4, RBM8A, CCNF, ARPC5, KGD4, CSNK1E, STARD3, DYNLL1, COX7C, SCD5, KDELR1, SUGT1, METRNL, SLC19A1, ARF6, WNK1, FUNDC2, ITPRID2, APMAP, HSP90B1, LDHB, SLTM, MCUB, LLPH, NCEH1, SACM1L, RPS26, RPL13A, CDR2L, VANGL1, ADAM10, RAD23A, WSB1, FAM120A, FOSL2, SLC1A5, TPM1, SLIRP, SLC38A2, MPST, SPINT1, PEBP1, TM4SF1, NMU, RAB11A, UBE2M, ZWINT, LDHA, EIF2D, C11orf24, PALM2AKAP2, MTX1, TACSTD2, CASP3, DCUN1D5, SLC39A8, ARL2BP, NIPA2, VAMP8, ITGB5, NME1, COX8A, ZDHHC12, RPS6KA4, SLC10A3, SNAPC1, TSPAN13, WDR45B, PRDX4, EXOSC7, DAD1, AKT1S1, MSLN, RTL8C, TMEM109, EMC1, PTDSS2, CNOT11, NSA2, ZNF706, STX6, KIAA2013, NTMT1, DNAJC5, CISD3, TWIST2, HSPH1, PHTF2, GOLGA7, RPS15A, ARL6IP6, FAM20C, PSME3, AVL9, DNAJC10, FOXM1, SPCS1, PKM, CALM2, F2RL1, RPL24, FDX1, BNIP3L, MEST, DNAJC25-GNG10, CDK2AP1, ESRRA, RPS28, LMNB2, ID3, MRPL14, COX5B, CIB1, SLC75A1, STRN4, LRP12, DPY30, ATP6V0C, RBX1, VMA22, MTCH1, YKT6, GRK2, RAB21, LTAP1, LRP5, PCYOX1, MRPL34, HYOU1, IRAK1, LY6K, CD44, LUC7L3, RNASEH2C, YY1, VDAC1, MAGT1, TRAPPC2L, MXI1, SLC7A5, GNB2, IRF3, SACK1A, KIF2A, RABEPK, PGAM5, PRKAR2A, ISCU, PTDSS1, FABP5, BICD2, MRPS17, RNF26, SNAP29, RGS2, NFE2L1, TMEM179B, SRPX, BIRC2, RPA3, GPR180, CTBP2, VAMP3, A4GALT, DERL2, TACC3, LMF2, RDH11, NDUFC2-KCTD14, NDUFC1, TMEM230, NCLN, EMB, TMEM138, RPS15, MINPP1, LBR, CCT6A, APRT, NME1-NME2, TMED7, TIMM21, COPS8, PMVK, SAMD1, H2AZ2, RPLP1, EIF4E, MPZL2, FGFBP1, ARL4D, UBE2T, TXNL1, UTP3, NME2, UGCG, MRPL23, PSMA3, HACD3, TUBB4B, CD151, TPI1, SRC, PRXL2A, ANKRD10, EPHX1, CTBS, TIAL1, ZDHHC16, BCL2L2-PABPN1, NAA38, NME4, RAB11B, ATP5PF, PERP, SCAP, GGH, NIBAN2, TMED4, NDUFB8, PNP, SRSF9, SLC9D1, SKA3, ERF, MESD, TMED7-TICAM2, ALDH1B1, RPL36AL, CTSZ, MAFB, SCNN1G, PFKFB3, S100A6, BTG1, INTS10, POLE4, TNPO2, PTPN11, PTMA, GOLT1B, UBE2J1, SOCS3, COX7A2, PUDP, MRFAP1, APP, BTF3, SCLY, RPS6KA1, MRPS21, NUCKS1, DDRGK1, NDUFV3, TMCO1, ACOT13, TMEM183A, PCLAF, SSR3, TSPO, CYB5B, PAQR4, MICOS10, NEMP1, JTB, SIGMAR1, AGRN, NAP1L1, MGST2, SCD, CYP51A1, SLC29A1, ARPC4-TTLL3, AK2, TAF10, PAPOLA, PRRC1, SLC25A11, PROCR, MYDGF, FAM20B, RPS27A, MAZ, MRPS34, SDC1, TYW2, RPL18, DDOST, IL24, RPN1, JMJD6, SEMA4B, PLPP3, RPL23A, RFXANK, POLR2B, UBE2V2, AHCY, HIF1AN, ADRB2, ATP5MG, CD320, TOMM40, DCTN3, RFT1, MRPS15, EXOSC4, SLFN5, COA3, ELAC2, MOB3A, MTHFD1, SRGN, CBX5, COX4I1, AGPAT5, EEF2, GLS, NAV1, POLR2L, LTB4R2, S100A13, TMEM9, UNC50, CFL1, CASP4, SLC35E1, ELOVL5, TIMM13, CHID1, CLTB, CHMP1A, FAM162A, LSM4, AP3S1, ORMDL1, SHISA5, ANP32B, TARDBP, STEAP1, CENPB, ID2, PSMD11, SEC61G, WDR6, BCAP29, EMP1, MGST1, NOP16, HSD17B7, CIZ1, KAT2A, S100A16, RNF141, COTL1, CERS2, MAP2K2, HSBP1, BIRC5, NDRG1, ATP5MK, LIN7C, SAR1B, RNF145, TPP1, DENND2B, RNF149, NNMT, HYAL2, SDF2, EEF1G, SERPINH1, TMEM123, MPC2, DAG1, RPL23, DHX32, NDUFB7, RTRAF, PLP2, AP3S2, TCEAL9, MYCBP, AMFR, C8orf76, PPIH, NT5E, NUCB2, PRSS21, B2M, CNOT7, ADI1, SLC35F5, AIG1, TRIM28, TSPAN4, SNRPD2, ENOPH1, NDFIP1, VTI1B, ANP32E, ECE2, MRPL16, ENTPD6, FRMD8, MARVELD1, PTK7, NCOA5, RPS23, ERRFI1, TXNDC17, SSR4, NDUFB3, NSDHL, MTCH2, IER5, ARL1, LTBP3, HOMER3, NCOA7, CIAO2B, PTPRA, ATP6V1C1, CCNA2, UBE2V1, YWHAH, MIMS1, DCTD, NDUFS4, CDCA4, SPC25, BAG3, IL1RAP, ZNHIT1, RBM17, BRMS1, PPP2R1A, CFAP298, CLPP, MBOAT2, MED24, TCF3, LASP1, TXNIP, HSPA4L, PFN1, WDR83OS, SEC11C, CMPK1, PCNA, HSPD1, TOLLIP, RINT1, TOR1A, MAPKAP1, SLC39A10, FLAD1, SREBF2, CYRIB, GOPC, TMED3, IARS2, VPS4A, PYCR3, BMAL2, TSR2, PIGT, TMSB10, RPS16, MRPL41, PSRC1, WDR5, CTDNEP1, NPTN, UQCRFS1, NDUFA3, YIPF2, ESYT1, TNFSF13, PI4KB, CHPF2, RPL3, TMSB4X, NDUFV2, PDAP1, GLMN, GEMIN4, PTTG1, DNAJB12, PDIA6, TSPAN3, H2AZ1, FSTL3, LAMTOR5, NARF, FBL, PABPN1, UBE2I, RPSA, RNPS1, TNFRSF10B, PARP9, SLC35B2, SRSF11, NDUFS6, CACYBP, BCAP31, EBP, HNRNPUL1, ATP5MC1, NTPCR, UBE2N, LAMP1, HINT1, QPCTL, TTLL12, TXNL4A, CDC25B, SLC25A1, LDOC1, SGTA, SNRPE, LRP11, ISOC1, BPNT1, CARHSP1, SPNS1, HNRNPF, KLF13, SOD1, U2AF2, SNRPD3, CBR1, MLLT11, VPS28, COLGALT1, REEP4, ENDOG, SYNGR2, STT3B, AKT1, RABAC1, RPL28, CUL3, SNAP23, NUP58, PLIN3, SLC71A1, RPUSD1, SPC24, LTBR, PLOD2, CSTF2T, GMFB, CISD1, EIF3K, TUBGCP3, ATG3, IFI30, RSL24D1, SLC39A1, EMC6, TAX1BP3, HLA-B, UFC1, ALG5, MLEC, APH1A, TWSG1, BLTP2, LMAN2, PSMD8, DYNLRB1, POLR1B, GM2A, DNAJC2, HPCAL1, CRIPT, ZNF428, SSR1, INSIG2, LPCAT4, TPBG, EVI2A, NUDC, CAMTA1, GTF3C6, MICOS10-NBL1, MRPL42, AKT2, MRPS26, VDAC3, BPNT2, SLC46A3, XPO1, RMND5A, MCTS1, TRMT112, GRPEL1, CNOT8, PTGES, PGP, FADS3, SLC6A8, EMP3, UBA52, AKR7A2, PNRC1, NDUFS8, CLEC2B, GAS6, KEAP1, MALSU1, ANP32A, RPL38, MGAT4B, RPS11, KRT81, AUP1, GNG12, SCAMP2, CANX, GLA, PHB1, DPAGT1, PIP4K2B, BOD1, RNF167, BANF1, NETO2, CHMP4B, LIPA, TPT1, GADD45GIP1, RPL29, FAHD1, SDF4, RNF126, PPP2R1B, HMGCR, SPR, APOL6, DDX17, FUCA2, MTDH, CNIH1, ATP5F1E, CREG1, TMEM205, PTGFRN, RPS9, PML, NOLC1, MRPL24, TIMM17A, NUS1, TSEN34, DGCR2, GMDS, GUK1, RALB, TMBIM1, PYURF, IKBIP, ALG8, RALA, GABARAP, PM20D2, QRFPR, UQCR10, PPP4R3B, TRIAP1, NDUFB9, PABPC1, SS18L2, SLC35A2, HSPA8, CD24, KLC2, GLRX5, SLC16A1, CCNC, MRPL18, METTL5, NPM1, RAP2A, EMC10, RPS6, FBLN1, XPO6, NUDT15, SDF2L1, GINS3, RPS14, ATP1B3, ENG, SPART, ALG9, CCT8, IL33R, DKC1, PAIP2, HEBP2, UXS1, CYB561D2, ADGRA3, MRPL33, CCDC124, GALNT1, PDLIM1, FPGS, BHLHE40, CCDC85B, CDC50A, ATP5MF-PTCD1, PFKL, RAB13, CDC42EP4, SHARPIN, IGSF8, TNFRSF6B, PAGR1, CLN6, RPL36A-HNRNPH2, SLC35C1, SNRPA1, CCND3, TMX1, NEK7, MKNK2, RAB1B, RAB5B, PPID, COMT, NOP10, SFT2D2, ESR1, MRPL51, GPX1, PSEN2, CETN2, NDUFA5, YIF1A, MGAT1, CTSA, LSM3, THBD, FASTKD4, RPS10, ILKAP, TOR3A, EPCAM, UBAC2, CTSH, MRPL17, TIMM23, NDUFA1, TUBB3, POLR2H, RPLP0, NIP7, SERBP1, PPP3R1, RRM2, RPS12, KRAS, RBM26, RRM2B, CHP1, RPN2, DBI, PHC2, H2BC9, DAZAP2, CEBPD, ATP5ME, RPL14, MMGT1, POLR3G, MRPS7, LAMTOR4, PAFAH1B3, RPS19, WSB2, IFITM2, LIMS1, EXOSC2, SNRPF, TLCD3A, MAF1, GEMIN7, COMMD9, CLNS1A, TMEM54, ELOVL6, KTN1, MCC, SDC3, MFF, RPL36, RRS1, NCAPH2, BRCC3, CPNE2, TFAP2C, ENTR1, MRPL53, ADAMTS4, SFRP1, SLC20A2, LRRC8C, TMEM258, SLC9B2, PPIF, PAM, EEF1A1, ELK4, GJB3, SPARC, C19orf53, CNP, NADK, G6PC3, SPECC1, HMGN3, C5orf15, GNAS, PNPLA6, CSRP2, SARAF, NT5DC2, GRWD1, SSBP4, BAX, CKS2, NDC1, MT2A, TOMM6, TMED2, NPEPPS, TMEM256, EXOSC9, VMA21, COA4, UBE3C, PFDN1, TMA7, ATP6V0B, PRPS2, POLR2C, PCBP1, DERL1, LYPLA1, BCKDK, SSR2, C1GALT1, RPL17-C18orf32, EIF3J, SNRPD1, TEX264, FKBP14, CST3, CD9, TRABD, TARBP2, MPRIP, HSPE1, NUTF2, RAB12, ANAPC11, ADAM15, BOP1, GNA15, RABIF, EFNA1, FKBP9, LRRC8E, NUDT5, TLE5, RAB10, MEMO1, LSM7, SFXN1, TGIF2-RAB5IF, MBOAT7, GAS1, NUDT19, COPS2, GEMIN6, TSR3, COX7B, RPL22, RRP1B, TMED9, SLC41A3, PLA2G12A, CSTF1, PSMG2, SGPP1, DDIT4, PCBP2, CALM1, ZCCHC9, LAGE3, SRM, TM9SF2, SNRPG, ADAM19, DNPH1, CDIPT, CNOT12, STRAP, GPX8, RAVER1, PPP1R14B, IDI1, RPL37A, PLSCR1, LTA4H, EPN1, POFUT4, RPL10, MACO1, CCAR1, NF2, DESI1, ZNRD2, VGLL4, RPL8, LRP8, PITHD1, ABCC2, APLP2, SET, PDZD8, MYBL2, CRTAP, KPNB1, S100A8, PEDS1, ARL6IP1, SRP14, UCK2, CDCA2, TTC17, RBM25, ANGPTL4, CLPTM1, TMED10, LY6E, SAMD4B, PHB2, ATP6V1G1, PPM1G, RPL22L1, DNAJB11, MSMO1, MRPL12, ENY2, SLC52A2, NAA50, SLC25A5, TMED5, RPL7, RPL6, ARHGEF39, ADGRL2, RABL6, MRPS24, SNRPB, RPS20, FAU, FMC1-LUC7L2, AGTRAP, RPS5, MFGE8, MRPL43, NDUFAF4, ETFB, AIP, FEM1A, RANBP1, NDUFB10, UBA6, PKP3, ANKLE2, RACK1, GPS2, RANGAP1, ALG3, RPL5, MRPL37, ATP5MF, EID1, UBQLN4, DUSP7, MPG, PUM2, CAV2, LUC7L2, OPN3, NOL6, DHCR24, ATP5MC3, ATP5MC2, H3-3A, CRELD2, SAFB, DDX23, RNF121, NDUFAB1, SLC27A4, LRPAP1, SNX3, TUBA1C, BRK1, FGFR3, GALNT10, DEGS1, CCNI, PCBD1, CDK4, LDLR, EEF1E1, RPL30, FEN1, MANEAL, SLX9, TM2D3, SPCS3, ALKBH5, PSMD13, FAM91A1, PPT1, NDUFB2, HSPA5, SERINC2, KPNA2, STT3A, ADM, UQCC2, HSPA14, ASB13, NDUFAF2, TRIM35, COX6B1, CEMIP2, RCAN3, SNRNP40, NUP62, LAPTM4A, POLR2I, CBX1, SH3BGRL3, IPO9, ICMT, MZT2A, TPRKB, COA7, PET100, MAD2L1, NNT, EIF2S3, IFNGR1, TMEM165, GORASP2, IP6K2, B4GALT5, CDC42SE1, GRB2, SLC16A3, GPAA1, ARL4A, RAB3D, REEP3, GNB1, AIDA, ZNF207, MYL6, FAM174C, VMA12, EEF1D, EXO1, MT1B, PPP1CC, GLO1, MAPK14, ANAPC15, COX17, PFKFB4, SOAT1, ALG2, SLC5A6, RBBP4, RPL27, TXNDC15, TFRC, SNU13, SLC61A1, TIMP3, RPL17, RPL39, CLMP, BAG5, TRAPPC3, CALM3, ERLEC1, MAP4K4, AMD1, P4HA1, REEP5, VKORC1, PRDX1, TRIP6, BLMH, PPP2R2C, UBXN6, SLC22A5, ZMAT2, UBE2E3, LGALS3BP, OTUB1, COMTD1, POLD2, DYNLL2, LYPD3, ELOVL1, ERI1, CLPTM1L, PTRH2, CLUH, TFAM, NCS1, NUP50, STMP1, HYPK, C19orf33, GPRC5A, TPGS2, DUSP23, TIMM9, IAH1, EI24, ANKRD52, BNC1, AK3, TNPO1, MAPK1IP1L, TMEM64, STARD3NL, RAE1, SCOC, TMEM167A, NENF, YWHAG, GOLM1, AHSA1, IGFBP7, NCBP2, IL18, ARPP19, SAP18, MANBAL, GTF2A2, TINF2, CDKN3, NUMA1, SPTLC3, HRH1, QRICH1, HTATSF1, CPSF6, RBM3, MIF, ATP13A3, LAPTM4B, ABCB10, DLAT, MPDU1, TMEM214, RAP1A, SLC20A1, PON2, PRKACA, RCN2, SLC7A6, IVNS1ABP, OGA, NUDT9, CHCHD10, TMX2, EOGT, TRAPPC1, BACE2, WDR77, PGRMC1, TOMM7, ZFP36L2, IL1R1, SLC35F2, CISD2, CLSTN1, MGST3, UQCRB, GRINA, RACGAP1, SETD7, PGAP4, PPP1R3B, PPIB, TMEM101, UBIAD1, YWHAQ, CRKL, PGAM1, KLF10, SLC35D1, SPG21, DAZAP1, UBAP2L, COX11, CCT4, RCC2, IMPDH1, SUMO3, ZDHHC3, EIF2AK4, ATP5MJ, IMP3, PIP4K2A, PRDX6, CD46, TFDP1, TSPAN6, RPS27, CYB5R3, TGFBI, RBPJ, BCL2L12, LGALS1, CRK, TSPAN9, KLHL5, SYNCRIP, POLR3K, TM2D2, MBNL1, CA12, S100A2, FKBP8, ERG28, CEP20, ST3GAL4, TIGAR, OSTC, GRAMD1B, PA2G4, CD164, RNASEH2A, PGRMC2, LSR, ALG6, NEDD8, GADD45B, CAV1, TYMS, BAG2, CCT2, FSCN1, LMAN1, HMGB3, BMPR1A, RPS2, GNG10, OS9, TCERG1, DCUN1D3, RPL27A, CTSC, BNIP3, DTX3L, CINP, RWDD1, NFE2L2, COX7A2L, DESI2, NPC2, GINS2, CORO7-PAM16, TOMM5, CLTA, RGS10, RIGI, RWDD4, SLC2A1, TOMM34, CSTF3, HSP90AB1, PIK3R2, FKBP1A, MOGS, DSTN, ST14, GPX4, PSMB10, CD63, S100A4, ROMO1, UBE2L3, RPL12, UBXN8, DNAJC19, THAP11, RPL26, ATP1B1, BST2, CDC25A, MBD3, MFAP3, RAB34, MRPS2, VBP1, GRN, AGO2, PHF19, RNASEK, SCAMP4, VCP, DDHD2, DKK1, MPHOSPH6, CHCHD2, WASHC4, CCND1, NACA, LPCAT1, RTKN, AKIP1, ARF3, MRPL20, PDCD5, RPS4X, SURF4, RPL13, FKBP4, YBEY, MED6, GPAM, SLC44A1, ASAP1, CSNK1D, S100A10, CD59, TMPO, MRPS33, NAXE, RPL11, SFN, PSMB5, UBB, NDUFB1, ARPC4, GJB5, PIGF, H2AC25, RER1, PRKCSH, CCNE1, TMEM41A, TFPI, EDEM3, IFT25, TMEM33, RPS7, TMEM115, FOS, DNAJC3, TIMM22, SYPL1, PCNP, SLC30A1, ANTXR1, VIM, CCDC50, TNFRSF10A, HPS6, UQCC1, DPP7, RPS29, DTYMK, SAA1, CHUK, YAE1, ATOX1, GNA11, RPS8, PODXL2, EFNA4, RAB4A, CCDC71, PANK3, RETREG2, CASP7, ZMYND19, POMP, TRIM7, CALR, ARF1, CAVIN1, NDUFA13, RPL32, TTC13, S100A14, RAB27A, TUBA4A, MT1A, LRRC58, KRT85, TRIP10, RALBP1, DTD1, ST13, CHCHD1, MT1X, CYCS, SPESP1
